Paper: PMC7170981
Source: Rummagene, which extracts columns of genes from supplementary tables. Genes are given as human symbols even where the study used another organism, and not in the table's order.

Column: 10753_2019_1133_MOESM2_ESM.docx-0-Gene_name
Caption: Germany according to the manufacturer’s protocol. The RT2 Profiler PCR arrays for “antibacterial response” (PHAS-**1**)  (DOCX 48 kb)
Genes (72): ACTB, AKT1, C3, CASP8, CCL2, CCR4, CCR5, CCR6, CD4, CD40, CD40LG, CD80, CD86, CD8A, CHUK, CSF2, CXCL1, CXCL10, CXCL2, CXCR3, FASLG, FOXP3, GATA3, HLA-A, HLA-E, HPRT1, HSP90AA1, ICAM1, IFNAR1, IFNG, IFNGR1, IL10, IL12A, IL13, IL1A, IL1R1, IL2, IL23A, IL5, IRF3, IRF5, ITGAM, JAK2, LCN2, LTF, MAP2K1, MAP2K3, MAPK14, MEFV, MX1, PSTPIP1, RAG1, RELA, RIGI, RIPK1, RORC, RPLP0, SLPI, STAT1, STAT3, STAT4, STAT6, SUGT1, TBX21, TIRAP, TLR3, TLR7, TLR8, TNFRSF1A, TOLLIP, TYK2, ZBP1
